Paper: PMC8410860
Gene lists read by software from the paper's tables and supplementary files (Rummagene). Names were converted to human gene symbols, whatever the organism studied; row order is not kept.

Column: 41514_2021_72_MOESM2_ESM.xlsx-Mouse-NMR-exp-div-GENE_NAME
Caption: Supplementary Data 1
Genes (79): AMIGO3 APEH ARIH2 ATRIP BSN CACNA2D2 CAMKV CCDC12 CCDC51 CCDC71 CCR9 CDC25A CDCP1 CELSR3 CLEC3B CSPG5 DAG1 DALRD3 DHX30 EXOSC7 FYCO1 GMPPB HEMK1 HYAL1 HYAL2 HYAL3 IFRD2 IHO1 IMPDH2 IP6K1 IP6K2 KIF15 KIF9 KLHDC8B KLHL18 LAMB2 LARS2 LIMD1 LRRC2 LTF LZTFL1 MON1A MST1 MST1R MYL3 NBEAL2 NCKIPSD NDUFAF3 NPRL2 P4HTM PLXNB1 PTH1R PTPN23 RASSF1 RBM5 RNF123 SACM1L SCAP SEMA3B SEMA3F SETD2 SHISA5 SLC25A20 SLC38A3 SMARCC1 TCAIM TMEM115 TMEM42 TMIE TOPAZ1 TRAIP TREX1 UQCRC1 USP19 USP4 WDR6 XCR1 ZDHHC3 ZMYND10

Column: 41514_2021_72_MOESM2_ESM.xlsx-Woodchuck_exp_Liver-Unnamed_3
Caption: Supplementary Data 1
Genes (69): ABHD8 ANO8 ARMC6 ARRDC2 ATP13A1 B3GNT3 CALR3 CCDC12 CCDC124 CCR9 CDC25A CDCP1 CHERP CLEC3B COPE CRTC1 CSPG5 DDA1 DDX49 DHX30 ELL EXOSC7 F2RL3 FCHO1 FYCO1 GATAD2A GDF15 GMIP GTPBP3 ISYNA1 JAK3 JUND KIF15 KIF9 KLHL18 KLHL26 LARS2 LIMD1 LTF LZTFL1 MAST3 MAU2 MPV17L2 MRPL34 MYO9B NBEAL2 NDUFA13 PLXNB1 PTH1R PTPN23 RAB3A RFXANK SACM1L SCAP SETD2 SIN3B SLC25A42 SLC35E1 SMARCC1 SSBP4 SUGP2 TM6SF2 TMEM161A TMEM38A TMEM42 TMIE TSSK6 UPF1 ZDHHC3

Column: 41514_2021_72_MOESM2_ESM.xlsx-Mouse-Woodchuck-exp-div-gene_anme
Caption: Supplementary Data 1
Genes (34): APEH CCDC12 CCDC51 CCDC71 DAG1 DHX30 EXOSC7 FYCO1 HYAL1 HYAL2 IMPDH2 IP6K1 KLHDC8B LAMB2 LARS2 LZTFL1 NDUFAF3 NPRL2 RASSF1 RBM5 RNF123 SACM1L SCAP SETD2 SHISA5 SLC25A20 SMARCC1 TMEM115 TMEM42 UQCRC1 USP19 USP4 WDR6 ZDHHC3
